Paper: PMC11231215
Gene lists read by software from the paper's tables and supplementary files (Rummagene). Names were converted to human gene symbols, whatever the organism studied; row order is not kept.

Column: Table_3.xlsx-Hoja_1_-_Supplementary_Table_3-Supplementary_Table_3
Genes (336): ACAP1, ADAP2, ADORA3, AIF1, ALOX5AP, AOAH, APOBEC3B, APOL1, APOL2, APOL3, APOL6, ARL4C, ATF3, BCL11B, BTK, BTN3A1, BTN3A2, BTN3A3, C16orf54, C1QA, C1QB, C1QC, C3AR1, C5AR1, CCL13, CCL2, CCL3, CCL3L3, CCL4, CCL5, CCL8, CCN1, CCR1, CCR4, CCR5, CD180, CD1C, CD1E, CD2, CD207, CD209, CD244, CD247, CD27, CD33, CD3D, CD3E, CD3G, CD4, CD6, CD68, CD69, CD74, CD79A, CD80, CD86, CD8A, CD8B, CD96, CIBAR2, CIITA, CLEC10A, CMPK2, COL1A1, COL1A2, COL3A1, COL5A1, COL5A2, CPNE5, CR1, CSF1R, CSRNP1, CST7, CTSW, CX3CR1, CXCL10, CXCL11, CXCR3, CXCR6, DCANP1, DDX60, DDX60L, DERL3, DHX58, DOCK2, DUSP1, EBI3, EGR1, EGR2, EGR3, EOMES, EPSTI1, ETV7, FASLG, FCER1A, FCER1G, FCGBP, FCGR1A, FCGR2A, FCGR2B, FCGR3A, FCN1, FERMT3, FGL2, FGR, FKBP11, FOLR2, FOSB, FPR3, GAL3ST4, GAPT, GDF3, GEM, GGTA1, GPR171, GPR174, GPR183, GPR34, GZMA, GZMB, GZMH, GZMM, H1-2, H2AC14, H2AC15, H2AC17, H2AC18, H2AC20, H2AC6, H2AC7, H2AC8, H2BC11, H2BC12, H2BC15, H2BC18, H2BC21, H2BC9, H3C10, H3C13, H3C14, H3C4, H3C6, H4C11, H4C12, H4C14, H4C8, HAVCR2, HBEGF, HCLS1, HELZ2, HERC5, HLA-A, HLA-B, HLA-C, HLA-DMA, HLA-DMB, HLA-DOA, HLA-DPA1, HLA-DPB1, HLA-DQA1, HLA-DQA2, HLA-DQB1, HLA-DQB2, HLA-DRA, HLA-DRB1, HLA-DRB5, HLA-E, HLA-F, HLA-G, IER2, IFI27, IFI30, IFI35, IFI44, IFI6, IFIH1, IFIT2, IFIT3, IFIT5, IFNG, IKZF1, IL1B, IL2RG, IL5RA, IRF1, IRF4, IRF7, IRF9, ISG15, ITGAX, ITGB2, JAML, JCHAIN, JUN, JUNB, KCNA3, KCNN3, KLF4, KLHL6, KLRB1, KLRG1, KLRK1, LAIR1, LAPTM5, LAT2, LAX1, LCK, LGALS9, LGMN, LILRA2, LILRA6, LILRB2, LILRB3, LILRB5, LPAR5, LRRC25, LST1, LTA, LTB, LUM, LY86, MAP4K1, MEF2B, MEF2C, MEI1, MNDA, MPEG1, MS4A6A, MX1, MX2, MZB1, NCF1, NCF2, NCF4, NCKAP1L, NKG7, NLRC5, NR4A1, NUGGC, OAS1, OAS3, OASL, OLR1, OSCAR, OSM, P2RY12, P2RY13, PARP12, PARP14, PARP9, PIK3CD, PIK3CG, PIK3R2, PIK3R5, PILRA, PIM2, PLAAT4, PLD4, PLSCR1, POU2F2, PRF1, PSMB10, PSMB8, PSMB9, PTPRO, PYHIN1, RGS16, RGS18, RIGI, RNASE6, RSAD2, S1PR4, SAMD3, SAMD9, SAMD9L, SCML4, SDS, SEL1L3, SELPLG, SH2D1A, SHISAL2A, SIGLEC1, SIGLEC10, SIGLEC11, SIGLEC7, SIGLEC8, SIGLEC9, SIK1, SLA2, SLAMF7, SLAMF8, SLC11A1, SLC12A5, SLC7A7, SLCO2B1, SP100, SP110, SPAG4, SPI1, SPN, SPOCK2, SRGN, STAB1, STAC3, STAT1, STAT4, TAGAP, TAP1, TAP2, TBC1D10C, TBX21, TBXAS1, TENT5C, TESPA1, THEMIS, THEMIS2, TLDC2, TLR7, TMEM52B, TNFRSF13B, TNFRSF17, TNFSF8, TRAT1, TREM2, TRIB1, TRIM22, TRPV2, TYROBP, UBASH3A, USP18, VASH1, WARS1, WDFY4, ZBP1, ZFP36, ZNF683
